Source: Rummagene, which extracts columns of genes from supplementary tables. Genes are given as human symbols even where the study used another organism, and not in the table's order.

Genes (5): SLC25A5, C3, F3, C4A, CD4
Column: bioengineering-12-00283.nxml-Table_1-Electrode; bioengineering-12-00283.nxml-Table_2-Electrode

Paper: PMC11939205
